Paper: PMC8157671
Gene lists read by software from the paper's tables and supplementary files (Rummagene). Names were converted to human gene symbols, whatever the organism studied; row order is not kept.

Column: v1.xml-Table_1-Pan-essential_genes
Genes (18): ATM, ATR, AURKA, AURKB, BRD4, CDC7, CDK1, CDK9, CHEK1, DNMT1, HDAC3, KIF11, NEDD8, PLK1, PRMT5, SF3B1, WEE1, XPO1
